Paper: PMC6334974
Gene lists read by software from the paper's tables and supplementary files (Rummagene). Names were converted to human gene symbols, whatever the organism studied; row order is not kept.

Column: pbio.2006926.s006.docx-0-Gene
Caption: an unpaired t test (C and D) or a Mann–Whitney test (E–F). See also **S1**  Related to Fig 1 and S1 Fig.Sequences for guide RNAs. Nucleotides in bold denote the added cut site for the BBS1 restriction endonuclease site.(DOCX)  Click here for additional data file
Genes (6): ATG5, BECN1, MAP1LC3B, PIK3C3, RB1CC1, ULK1
